Paper: PMC11264847
Gene lists read by software from the paper's tables and supplementary files (Rummagene). Names were converted to human gene symbols, whatever the organism studied; row order is not kept.

Column: 12889_2024_Article_19466.nxml-Table_2-Unnamed_0; 12889_2024_19466_MOESM1_ESM.docx-6-Node
Genes (9): ATP5PF F10 F11 F2 F3 F5 F7 F8 F9
